Paper: PMC4466852
Source: Rummagene, which extracts columns of genes from supplementary tables. Genes are given as human symbols even where the study used another organism, and not in the table's order.

Column: sap-27-02-111.nxml--gene
Caption: Top-ranked and replicable genes for alcohol dependencePXNOR5T3ZNF800DCC1SAMHD1DOLPP1DYNC1LI2KIAA1109PDCD1CYB5BOR5T2LOC388523CATSBEMLSG1ZNF576FAM73BZNF256KIF9ELF5CPLX2LOC646820SLC38A1PGBD3AP3S2BADIQSEC3
Genes (25): AP3S2 BAD BLTP1 CAT CPLX2 CYB5B DOLPP1 DSCC1 DYNC1LI2 ELF5 IQSEC3 KIF9 LSG1 MIGA2 MUCL1 OR5T2 OR5T3 PDCD1 PGBD3 PXN SAMHD1 SLC38A1 ZNF256 ZNF576 ZNF800
